Gene lists read by software from the paper's tables and supplementary files (Rummagene). Names were converted to human gene symbols, whatever the organism studied; row order is not kept.

Genes (6): AZU1, ELANE, MPO, NOSTRIN, PRTN3, TLR2
Column: fcvm-10-1274444.nxml--Protein
Caption: individual proteins compared after EVLP were again examined after transplantation (Figures 7, 8 and **Table 2**)  Proteins identified related to the inflammation and cytokine processes compared between the treated and non-treated group at the end of observation after left lung transplantationIL-1RAPIL-16TLR2AZU1PRTN3MPOELANENOSTRIN

Paper: PMC10577429
